Paper: PMC10233868
Gene lists read by software from the paper's tables and supplementary files (Rummagene). Names were converted to human gene symbols, whatever the organism studied; row order is not kept.

Column: 12859_2023_5353_MOESM1_ESM.xlsx-Sheet1-id
Caption: database of normal liver mRNA-Seq data, GEO (https://www.ncbi.nlm.nih.gov/geo/) database for dermatomyositis dataset GSE46239 with GSE**1**  Additional file 1. Original data of DM.xlsx
Genes (78): ACKR1, BST2, C1QA, C1QB, C3AR1, CCL2, CCL8, CCR1, CD163, CDKN1A, CHAC1, CXCL10, CXCL11, CXCL13, CXCL9, DDX60, GADD45A, GBP1, HERC5, HERC6, IFI27, IFI35, IFI44, IFI44L, IFI6, IFIH1, IFIT1, IFIT2, IFIT3, IFIT5, IFITM1, IFITM3, IRF7, IRF9, ISG15, ISG20, LGALS3BP, LGALS9, LILRB2, LY6E, LY96, MMP3, MS4A4A, MT1M, MX1, MX2, NMI, OAS1, OAS2, OAS3, OASL, PARP12, PLA1A, PLA2G2A, PLAAT4, PLSCR1, PLTP, PSMB8, PSMB9, RIGI, RNASE6, RSAD2, RTP4, SAMD9, SECTM1, SERPINE1, SIGLEC1, SLC14A1, SLC15A3, SLC47A1, SPP1, STAT1, TNFRSF21, TRIM22, UBE2L6, USP18, VSIG4, XAF1

Column: 12859_2023_5353_MOESM2_ESM.xlsx-Sheet1-id
Caption: GTEx (https://www.gtexportal.org/home/index.html) database of normal liver mRNA-Seq data, GEO (https://www.ncbi.nlm.nih.gov/geo/) database for dermatomyositis dataset GSE46**2**  Additional file 2. Original data of HCC.xlsx
Genes (479): A2M, ABAT, ABCA6, ABCA8, ABCB4, ACAA1, ACAA2, ACACB, ACADL, ACADS, ACADSB, ACLY, ACOX2, ACSL1, ACSL4, ACSL5, ACSM3, ACSM5, ADAMTSL2, ADH1A, ADH1B, ADH1C, ADH6, AFM, AFP, AGXT, AKR1B10, AKR1C3, AKR1D1, AKR7A3, ALDH1B1, ALDH1L1, ALDH2, ALDH6A1, ALDH8A1, ALDOB, ALPL, ANG, ANGPTL3, ANGPTL4, ANO1, ANXA10, ANXA2, AOX1, APCS, APOF, AQP9, AR, ARG1, ASNS, ASPA, ASPM, ASS1, ATAD2, ATF5, AURKA, AZGP1, BAAT, BBOX1, BCHE, BCKDHB, BDH1, BDH2, BGN, BHMT, C1R, C1RL, C4BPA, C6, C7, C8A, C8B, C9, CA2, CA5A, CAP2, CAT, CBR4, CBS, CCL16, CCL19, CCL20, CCN1, CCNB1, CCNB2, CD14, CD1D, CD24, CD5L, CDA, CDC20, CDKN3, CDO1, CETP, CFHR4, CFI, CFP, CHST4, CIDEB, CKAP4, CKS1B, CKS2, CLEC1B, CLEC4M, CLGN, CLIC1, CNIH4, COL15A1, COL4A1, COL5A2, COLEC11, CPEB3, CPN2, CPS1, CPT2, CRHBP, CRYL1, CSAD, CSTB, CTH, CTSO, CUX2, CXCL12, CXCL14, CXCL2, CYP1A1, CYP1A2, CYP26A1, CYP2A6, CYP2A7, CYP2B6, CYP2C18, CYP2C19, CYP2C8, CYP2C9, CYP2E1, CYP2J2, CYP39A1, CYP3A4, CYP3A43, CYP3A5, CYP4A11, CYP4F12, CYP4F2, CYP4F3, DAO, DBH, DCN, DCXR, DEFB1, DHRS1, DKK1, DLGAP5, DLK1, DNAJC12, DNASE1L3, DNMT1, DPT, DPYS, DTL, DUSP1, ECHDC2, ECHDC3, ECM1, ECM2, ECT2, EFHD1, EGR1, EHHADH, ENAH, ENO3, EPB41L4B, EPHX2, ETFDH, ETS2, EZH2, F11, F12, F9, FABP5, FAH, FAHD2A, FAM13A, FAM149A, FBP1, FCGR2B, FCN2, FCN3, FDPS, FEN1, FETUB, FMO3, FMO4, FOS, FOSB, FOXO1, FTCD, FXYD1, G6PC1, GABARAPL1, GADD45A, GADD45B, GADD45G, GATM, GBA3, GBP2, GCDH, GCGR, GCH1, GCKR, GHR, GLS2, GLYAT, GMNN, GNE, GNMT, GOT2, GPC3, GPD1, GPT, GRAMD1C, GREM2, GRHPR, GSTA1, GSTZ1, GYS2, H2AZ1, HAAO, HABP2, HAGH, HAMP, HAO1, HAO2, HBB, HEATR1, HGD, HGFAC, HLF, HMGB2, HMGCL, HMGCS2, HMMR, HP, HPD, HPGD, HPR, HPX, HRG, HSD11B1, HSD17B2, HSD17B6, HSP90AB1, HSPB1, ID1, ID2, IFITM1, IGF1, IGF2BP2, IGF2BP3, IGFALS, IGFBP1, IGFBP3, IL1RAP, ILF2, IRAK1, IRF8, ITIH1, ITIH4, JCHAIN, JPT1, KBTBD11, KCNJ8, KCNN2, KIF20A, KIF4A, KLKB1, KMO, KPNA2, LAMC1, LAPTM4B, LCAT, LCN2, LECT2, LIME1, LIPC, LIPG, LPA, LPGAT1, LY6E, LYVE1, LYZ, MACROD1, MAN1C1, MAP2K1, MARCO, MASP2, MAT1A, MBL2, MCM2, MCM3, MCM6, MDK, MELK, MEP1A, MID1IP1, MMP9, MPDZ, MS4A6A, MSRA, MST1, MT1E, MT1F, MT1G, MT1H, MT1M, MT1X, MT2A, MTHFD1, MTTP, MUC13, NAT2, NCAPG, NDRG2, NEU1, NPC1L1, NQO1, NR1I2, NR1I3, NT5DC2, NUP37, NUSAP1, OAT, OGDHL, OLFML3, OTC, PAFAH1B3, PAMR1, PBK, PBLD, PCK1, PCK2, PCOLCE, PDK4, PEA15, PEG10, PEMT, PGM1, PHGDH, PIPOX, PLAAT3, PLAC8, PLG, PLIN2, PLPP3, PLSCR4, PLVAP, PODXL, PON1, PON3, PPARGC1A, PPP1R1A, PRC1, PRG4, PRODH2, PROZ, PSPH, PTH1R, PTTG1, PXMP2, PZP, QDPR, RAB17, RACGAP1, RBP1, RCAN1, RCL1, RDH16, REG3A, RETREG1, RFC4, RGN, RHOB, RIDA, RNASE4, RND3, RNF125, ROBO1, RRAGD, RRM2, RUNDC3B, S100A10, S100P, SAC3D1, SAE1, SDS, SEC14L2, SERPINA10, SERPINA4, SERPINA7, SERPINC1, SERPINF2, SF3B4, SFN, SGCE, SHBG, SIGIRR, SIK1, SKAP1, SLC10A1, SLC16A2, SLC17A2, SLC17A3, SLC22A1, SLC22A7, SLC25A15, SLC27A2, SLC27A5, SLC2A2, SLC38A2, SLC38A4, SLC46A3, SLC6A12, SLCO1B1, SLCO1B3, SLCO2B1, SMYD3, SNRPB, SOCS2, SORBS2, SORL1, SPINK1, SPP1, SPP2, SQLE, SRD5A1, SRD5A2, SRPX, ST3GAL6, STAB2, STARD5, STEAP3, SULT1A1, SULT1A2, SULT1C2, SULT1E1, SULT2A1, TAT, TCIM, TDO2, TFRC, THY1, TKFC, TKT, TMEM106C, TMEM45A, TMEM47, TOP2A, TP53I3, TPX2, TRIB1, TRIM22, TSKU, TTK, TTR, TUBA1B, TUBA1C, TUFT1, TXNRD1, UBE2C, UGT2B15, UGT2B28, UPB1, VIL1, VIPR1, VNN1, XDH, ZFP36, ZGPAT, ZWINT
